Paper: PMC11189897
Gene lists read by software from the paper's tables and supplementary files (Rummagene). Names were converted to human gene symbols, whatever the organism studied; row order is not kept.

Column: 41598_2024_Article_65151.nxml-Table_1-Gene
Genes (13): CSAD, TTC28, TTC12, ALKBH8, ABCB1, MASP2, SLC16A9, OR5K1, FCRL4, CENPF, PDZD8, EXPH5, RGL4

Column: 41598_2024_65151_MOESM1_ESM.docx-0-Prioritized_genes
Genes (8): SLC16A9, CSAD, TTC28, ALKBH8, CENPF, PDZD8, EXPH5, ABCB1
